Paper: PMC12117160
Gene lists read by software from the paper's tables and supplementary files (Rummagene). Names were converted to human gene symbols, whatever the organism studied; row order is not kept.

Column: 41598_2025_1658_MOESM1_ESM.pdf-3-Gene_name
Genes (6): F10 F2 F5 PLG PROS1 SERPINC1
